Paper: PMC12749072
Gene lists read by software from the paper's tables and supplementary files (Rummagene). Names were converted to human gene symbols, whatever the organism studied; row order is not kept.

Column: 41598_2025_29334_MOESM2_ESM.xlsx-Supplementary_Table_S2_Rich-cl-Supplementary_Table_S3_Rich-club_genes_degrees; 41598_2025_29334_MOESM3_ESM.xlsx-Supplementary_Table_S1_Fold_ch-Supplementary_Table_S2_Fold_change_of_rich-club_genes
Genes (55): PPARGC1A TYMS PECAM1 IL6 KRT8 TOP2A CD36 CBS SELE WNT5A BMP4 PTGS2 SOCS3 FOS PPARG SDHA CD44 THBS1 KRT19 CXCL12 PDGFRA TGFBR2 KRT18 OCLN ESR1 APOE KDR FGF17 STAT1 CD34 MMP2 MYC CCND1 VIM EGR1 FGF7 PVALB TJP1 ERBB2 IL10 GPT CDH3 KIF23 MUC1 CCL2 VWF NEFL EDN1 NOTCH1 FOXM1 CDH1 FGF9 NFKB1 B2M CCN2
